Gene lists read by software from the paper's tables and supplementary files (Rummagene). Names were converted to human gene symbols, whatever the organism studied; row order is not kept.

Genes (20): CTDSP2, POLR3H, NAP1L5, MCM7, PLXNB1, TMEM150A, CMTM3, EZR, NDUFAB1, CAPS, CHST6, CCDC9B, ARRDC2, NFKBIA, CERS1, RBPJ, ZHX3, RAB2A, HSPB3, PLEKHH3
Column: GTC-29-456-s001.docx-2-FDR

Genes (18): RGS7, HPRT1, RTN1, PCSK1, SERPINI1, VGF, STMN2, RGS4, STXBP1, NPTX2, NSF, NEFM, CHGB, GABRA1, DYNC1I1, NECAB1, SLC5A3, SYT1
Column: GTC-29-456-s001.docx-2-logFC

Genes (19): RORA, DUSP1, ATP1B1, SNCA, PCDH7, GPM6A, DDIT4, RGS1, BASP1, TUBB2A, EGR3, TXNIP, VCAN, CD44, DPP6, C11orf96, SERPINA3, ANLN, IGFBP5
Column: GTC-29-456-s001.docx-2-DE_Prior

Genes (18): APP, LEP, NFKBIA, YWHAZ, MUC1, NOTCH1, CD44, SNCA, PKM, HSPB1, CDKN1A, BDNF, EZR, BSG, ABL1, RAD51, TIMP1, PRNP
Column: GTC-29-456-s001.docx-2-g2p

Genes (19): FANCB, NCOA7, EZR, CIRBP, SRGAP1, NFKBIA, FAM3C, CGNL1, RAB13, NFIA, PLXDC2, ZHX2, RNF213, KRCC1, CEBPD, ZNF462, VCAN, TNS3, DLC1
Column: GTC-29-456-s001.docx-2-Glint

Genes (19): NDUFAB1, RBPJ, ADIPOR2, TRIM51, SPACA6, ATP6V1E1, FBXW4, CS, CERS1, SPHKAP, PRKCG, PLEKHH3, HSPB3, TMEM150A, PSD2, SLC30A3, POLR3H, VGF, RBM6
Column: GTC-29-456-s001.docx-2-Dowsing

Genes (20): MOB3C, FAM229B, SPACA6, KCNK12, CREG2, SPHKAP, PLEKHH3, KCNV1, CERS1, ERICH3, SVOP, C2orf80, PSD2, TMEM150A, TRIM51, TP53I13, RAX2, ARRDC2, CCDC184, HSPB3
Column: GTC-29-456-s001.docx-2-Treasure_Hunt

Genes (17): YWHAG, RTN4, PRKCG, RTN3, MUC1, RBPJ, CCKBR, CS, GFAP, ATP6V1E1, UQCRC2, ALDOA, PCSK1, ATP2A2, ELK1, ADIPOR2, TUBB2A
Column: GTC-29-456-s001.docx-2-Ropeway

Paper: PMC11163938
